Paper: PMC10086355
Source: Rummagene, which extracts columns of genes from supplementary tables. Genes are given as human symbols even where the study used another organism, and not in the table's order.

Column: Table_1.XLSX-Supplementary_Table_2-Unnamed_6
Caption: generated on the Illumina HiSeq platform was in the range of 101,379,018 to 106,945,128 (**Supplementary Table 1**)  Click here for additional data file
Genes (39): ASB14 CA5A CCDC69 CCKBR CIMAP2 CYP4X1 DAO DKK1 FAM227A FBLN7 FEZF1 FGF20 GBP5 GNRH1 HCRT IL17REL ISLR2 KCNJ5 LVRN MMP9 NMUR2 NPTX1 NPTX2 NR5A1 NRGN NUPR1 PARP3 PRKAG3 PTH2R QRFP RGSL1 RTP1 SST TNFRSF12A TP53I3 VAX1 VIP VIPR1 WT1
